Paper: PMC6257973
Source: Rummagene, which extracts columns of genes from supplementary tables. Genes are given as human symbols even where the study used another organism, and not in the table's order.

Column: 12931_2018_932_MOESM8_ESM.xls-Additional_Table_S10-Supplementary_Table_10_Differentially_expressed_genes_obtained_using_DESeq_Wald_with_RUV_IPF_smokers_vs_CTRL_smokers
Caption: of the genes and ontology terms that differentiate IPF versus controls remained (Additional file **8**)  Table S10. Differentially expressed genes obtained using DESeq Wald with RUV (IPF smokers vs CTRL smokers). (XLS 106 kb)
Genes (171): GRAMD1A, HLA-B, LILRA5, BCO2, TAP1, IFITM3, TBC1D10C, PIM2, ITGB2, LIMK2, SLC25A37, RASSF5, ZFP36, LAMP2, PFKFB4, NDRG1, LMNB1, P4HTM, CROCC2, H3-3B, ADM, B2M, GLUL, RELB, IRF2, RARA, STX4, ADAM8, ATG16L2, PYCARD, CPPED1, XPO6, UBE2D1, SYNM, BCL3, SELL, FFAR2, CFP, HSPA6, TMIGD3, ST3GAL2, DNASE1L3, CD300A, STAT5A, CKB, TACC3, FTH1, CCDC17, LILRA6, PPIF, RGL4, LPCAT1, ODF2L, FAM219A, ACSL1, HBA2, DGAT2, CASP1, TRIM25, OSM, PHOSPHO1, TMEM170B, TNFAIP3, ZFP36L1, AICDA, CREM, HLA-F, RALB, TNFAIP6, ANTXR2, LAMTOR4, LRG1, SBNO2, STX11, TGM3, RABL2B, DENND2C, KNTC1, UBL5, CR1, GPSM3, SLC7A5, PGS1, IFIT3, GREM1, RAB33B, RILPL2, RTN3, SCARF1, HCAR2, RSAD2, CSRNP1, CYTH4, CKLF, ETS2, ARPC1B, CYRIB, NFKBIA, TKT, IVNS1ABP, TTN, GADD45B, RGS19, CCZ1B, AURKA, RAD51D, CCL4, NAMPT, TNFSF13B, ISG15, RASGRP2, RAP1A, FCER1G, CSGALNACT1, ARG1, RYR2, MARCKS, EPSTI1, ZDHHC18, HERC5, PREX1, MAP3K20, TRIB1, ACTN1, ZYX, CEBPB, PKIG, RIGI, USH1C, CHST11, CHSY1, BCL2A1, GNA13, CCDC71L, ADGRE5, TNFSF15, PDE11A, SECTM1, RICTOR, HCK, TENM3, GBP1, IL17RA, PPM1F, CLEC7A, KCNJ2, ARRB2, QPCT, BATF, CD14, CD274, PHC2, FURIN, SOCS3, KLF2, PFKFB3, SERPINB1, CCL3, IFNGR1, CD53, COL24A1, AARD, PARP14, MCTP1, TRPM3, PGGHG, CLEC4A, PTAFR, GBP2, BTBD19, GK

Column: 12931_2018_932_MOESM8_ESM.xls-Additional_Table_S10-Unnamed_8
Genes (173): SLC7A5, CD14, CROCC2, SOCS3, GLUL, DGAT2, BCL3, KCNJ2, RASSF5, GPSM3, HLA-B, LPCAT1, ARRB2, GK, CREM, CCDC71L, PIM2, PDE11A, FTH1, LMNB1, LAMTOR4, HSPA6, TENM3, TRIB1, NAMPT, USH1C, TNFAIP6, CSGALNACT1, CD300A, OSM, CEBPB, HERC5, ARG1, QPCT, PYCARD, CLEC7A, FFAR2, SLC25A37, CD53, IVNS1ABP, TNFSF13B, IFIT3, GRAMD1A, TTN, GADD45B, STX11, ODF2L, TAP1, ST3GAL2, CKB, RARA, RGS19, ADM, KNTC1, FCER1G, CPPED1, TNFSF15, BATF, IFNGR1, PPIF, TMIGD3, IFITM3, CHST11, CR1, SECTM1, ZFP36L1, CFP, PHOSPHO1, P4HTM, SBNO2, NFKBIA, GBP1, LRG1, NDRG1, XPO6, PHC2, DNASE1L3, ISG15, HBA2, UBL5, COL24A1, B2M, SELL, RTN3, CSRNP1, LILRA6, ETS2, CASP1, AICDA, GBP2, TACC3, ADGRE5, HCAR2, FAM219A, BCO2, RASGRP2, ADAM8, UBE2D1, IL17RA, TMEM170B, CCDC17, CYRIB, STAT5A, RAD51D, RICTOR, CCZ1B, MAP3K20, PKIG, RELB, RABL2B, RAP1A, FURIN, ACTN1, CHSY1, CCL4, PREX1, TNFAIP3, ZFP36, SERPINB1, CCL3, ZDHHC18, KLF2, GREM1, LILRA5, ITGB2, AARD, TBC1D10C, TGM3, RAB33B, ACSL1, PTAFR, TKT, TRPM3, H3-3B, STX4, PGS1, PFKFB4, CKLF, SYNM, LIMK2, ANTXR2, IRF2, EPSTI1, DENND2C, ZYX, RILPL2, RIGI, CLEC4A, ATG16L2, BCL2A1, PARP14, PPM1F, CYTH4, HCK, ARPC1B, CD274, RGL4, HLA-F, LAMP2, GNA13, PGGHG, BTBD19, TRIM25, CYP2B6, RSAD2, RYR2, SCARF1, MCTP1, SOD2, AURKA, PFKFB3, RALB, MARCKS

Column: 12931_2018_932_MOESM7_ESM.xls-TableSupp9abc-Unnamed_7
Caption: in any of the genes or pathways that were dysregulated in IPF (Additional file **7**)  Table S9. a Differentially expressed genes (Control Group Male vs Female) obtained using EdgeR glmLRT normalization. b Differentially expressed genes (Control Group Male vs Female) obtained using EdgeR glmLRT normalization with RUV. (XLS 105 kb)
Genes (100): NEIL3, MYO3B, CEACAM4, CYP2A7, LCTL, IL31RA, SMKR1, THEMIS, CAND2, DCD, ZNF879, KLB, C2orf92, GABBR2, TSSK6, ERLN, ZNF669, LGI4, IFT52, THAP9, SEC14L6, MUC12, KCNH4, HPX, KHDC1, ITIH6, CD22, UNC13C, MCIDAS, ATP23, UHRF1, SLC6A11, UTY, ZNF799, VEPH1, CDH8, RYR2, GRIN2A, ECM2, JPH3, AKR7L, RPS4Y1, B3GAT1, A1CF, C10orf143, PCSK1N, ZFY, CDH22, CA2, FAM25A, ANKK1, ACADL, EIF1AY, CCDC184, SLC17A8, KCNMA1, PCDH12, NLGN4Y, PTPRQ, PTX3, VSTM4, MTBP, TRH, UPK3B, SLC7A14, CTAGE15, ANKDD1B, AWAT2, CCDC134, DNM3, KCNC2, HNF4G, MYT1L, MATN4, PLEKHG4B, TMSB4Y, LYPD6, CD1A, LILRB5, PNLIPRP1, ASB14, LIFR, GDF9, ACSM4, KDM5D, BRICD5, DMBX1, USP9Y, MYCT1, RNF31, CCR4, DLGAP1, GIMAP1, TWNK, PLEKHM3, SSUH2, MAPK8IP1, DDX3Y, FZD9, PLSCR2

Column: 12931_2018_932_MOESM9_ESM.xls-AdditionalTableS11-Additional_Table_S11_Simplified_gene_signature; 12931_2018_932_MOESM9_ESM.xls-AdditionalTableS11-Unnamed_9
Caption: in most of the patients keeping most of the revealed biological processes (Additional file **9**)  Table S11. Simplified gene signature. (XLS 59 kb)
Genes (10): CACNA1E, CCL3, LILRA6, FFAR4, TNFSF13B, CCL4, MCEMP1, SCARF1, AARD, SLC7A5
